Source: Rummagene, which extracts columns of genes from supplementary tables. Genes are given as human symbols even where the study used another organism, and not in the table's order.

Genes (28): ABCC2, ABCC4, AKR1C3, CES1, CYP2A6, CYP2B6, CYP2C18, CYP2C19, CYP2C8, CYP2C9, CYP2D6, CYP2E1, CYP3A7, FAAH, GSTP1, NOS3, PTGS1, SLC22A1, SLC22A7, SLCO1B1, SLCO1B3, SLCO2B1, SULT1A1, UGT1A6, UGT1A7, UGT1A8, UGT1A9, UGT2B7
Column: IJMS-50-98.nxml-Table_1-Gene_s

Genes (6): CYP2D6, CYP2E1, CYP3A7, GSTP1, SLC22A1, UGT1A7
Column: IJMS-50-98.nxml-Table_2-Genes

Paper: PMC11870856
